Source: Rummagene, which extracts columns of genes from supplementary tables. Genes are given as human symbols even where the study used another organism, and not in the table's order.

Genes (28): ANAPC7, ANKLE2, ANKRD11, ANKRD20A1, CAPRIN2, CCDC150, DIAPH3, FUS, GNL3L, GSDMB, IGF2BP2, MCM8, NDE1, ODF2, PIAS2, PLCG1, POLE, PSMC3IP, QRICH2, QTRT2, RALY, SFI1, SGCA, SHC4, TRIO, TTF2, WDR62, ZBTB49
Column: tjb-48-04-242.nxml-Table_2-Gene_name

Genes (591): A4GALT, ABCA13, ABCC3, ABHD8, ABI3, ABTB3, ACAN, ACOT1, ACTN1, ADAMTS7, ADAMTS9, ADCK2, ADISSP, AGTRAP, AHNAK2, AIF1, ALDH4A1, ALKAL2, ALKBH5, ALKBH7, ALOX5AP, ANKEF1, ANKRD18A, ANKRD20A1, ANKRD35, ANTKMT, AP1S1, AP2S1, APH1A, APLN, APLNR, APOBEC3C, APOC1, APOE, AQP1, ARF3, ARHGAP45, ASPNAT, ATP2A3, ATP5F1B, ATP6V0B, ATP6V1F, AURKAIP1, B4GALT1, B4GAT1, BAD, BBC3, BBLN, BCL3, BEX2, BLVRB, BORCS6, BST2, BTBD17, C11orf68, C11orf96, C19orf18, C1QA, C1QB, C1QC, C1QL1, C1QTNF4, C1R, C1orf122, C3, C4A, C4B, C9orf153, CADM3, CAPG, CAV1, CBX6, CCDC116, CCDC184, CCDC71L, CCDC85B, CD14, CD163, CD4, CD44, CD53, CD63, CD74, CD81, CD93, CDC45, CDCP1, CDKN1A, CDKN2D, CEBPA, CEBPB, CEBPD, CENPB, CEP135, CFAP298-TCP10L, CFL1, CHCHD2, CHI3L2, CHST7, CITED4, CKB, CLDN5, CLEC11A, CNPPD1, COL14A1, COL4A6, COL8A2, COMTD1, COPS9, CORO1A, COX5B, COX7A1, COX8A, COXFA4, CPAP, CPB2, CPLANE2, CPVL, CRB2, CRIP2, CSDC2, CSF1R, CSF2RB, CSMD1, CST3, CTDSP1, CTSD, CTSS, CTU1, CTXN1, CX3CR1, CYB5R2, CYB5R3, CYBA, CYBB, CYP51A1, CYS1, DAD1, DBNDD1, DDAH2, DIRAS1, DLL3, DNAH11, DNER, DOHH, DOK1, DSC2, EFHD2, EFNB1, EFNB3, EIF5A, ELF4, EMB, ENDOG, ENHO, EPDR1, EPOP, EQTN, EXOC1, F13A1, FADD, FAM110A, FAM43A, FAM43B, FAM89B, FAU, FBLN2, FBLN5, FBXL15, FBXL16, FBXO2, FBXO41, FCER1G, FCGBP, FCGR2A, FCGR3A, FCGR3B, FJX1, FKBP8, FNDC1, FOSL2, FPR1, FRRS1, FSCN1, FTH1, FTL, FYB2, GADD45G, GALNT15, GASK1B, GFAP, GIMAP1, GIMAP6, GJC2, GMFG, GNB2, GNLY, GPRC5A, GPSM3, GPX3, GRINA, GRM6, GRN, GSDMD, GYPB, GYPE, H1-10, H2AC18, H3-5, H4C12, H4C2, H4C6, HBA2, HBB, HCFC1R1, HCK, HES4, HES5, HES6, HHEX, HINT1, HLA-A, HLA-B, HLA-C, HLA-DMA, HLA-DMB, HLA-DOA, HLA-DPA1, HLA-DPB1, HLA-DQA1, HLA-DQB1, HLA-DRA, HLA-DRB1, HLA-DRB5, HLA-G, HMCN2, HMOX1, HMX1, HOXA13, HSPB6, HSPB8, HSPBP1, HYPK, ID1, ID3, IDS, IFI27L2, IFITM10, IFITM2, IFITM3, IGF2, IGFBP5, IGFBP7, IL13RA1, IL7, IL7R, INAFM1, INAFM2, IRF2BP1, IRF2BPL, ISG15, ITGA8, ITGAL, ITGAM, ITGB2, ITM2C, JAK3, JOSD2, JUND, KCND1, KCNE4, KCNH7, KCNK9, KCNN1, KCNQ1, KCNRG, KCTD11, KCTD12, KIFC2, KIT, KLF16, KLRB1, KLRC3, KLRC4, LAGE3, LAPTM4A, LAPTM5, LCP1, LGALS1, LILRA4, LMO2, LMTK3, LPAR5, LRAT, LRFN1, LRP10, LRP3, LRRC25, LRRC9, LRRN4CL, LSM4, LST1, LTF, LY6E, LY6H, LY86, LYNX1, LYZ, MAFB, MAFK, MAP3K7CL, MAPK4, MAPK8IP2, MARCHF2, MARCKSL1, MCRIP1, MEX3D, MFNG, MMP15, MRPL12, MRPL41, MRPS12, MS4A4A, MSN, MT-CO1, MT-CO2, MT-CO3, MT-CYB, MT-ND1, MT-ND2, MT-ND3, MT-ND4, MT-ND4L, MTLN, MUC19, MUC3A, MVP, MYDGF, MYRFL, MZT2B, NACC1, NACC2, NANOGP8, NAT14, NBL1, NCS1, NDN, NDP, NDUFA1, NDUFB7, NDUFC1, NDUFS6, NIBAN2, NICOL1, NIPSNAP3A, NMB, NME2, NME3, NPC2, NPIPA7, NPM3, NUDT3, NYAP1, OLFML3, ORAI3, OST4, PALD1, PAPOLB, PBXIP1, PCDHGA8, PCDHGB5, PCSK1N, PDXP, PEBP1, PEPD, PFKFB2, PFN1, PHLDA3, PHOSPHO1, PI16, PIK3CG, PIM3, PLAAT4, PLD4, PLEK, PLEKHH2, PMVK, PNPO, POLQ, PON3, POTEE, POTEI, POTEM, POU4F1, PPDPF, PPP1R14B, PPP1R1B, PRDX5, PROB1, PRR4, PRRG4, PRSS23, PSAP, PSENEN, PSMB5, PSMB6, PSMB8, PTAFR, PTGS1, PTP4A3, PTPA, PVRIG, PYCARD, PYGO2, R3HDM4, RAB11FIP5, RAB1B, RAB32, RAB3D, RAB5IF, RABAC1, RAC2, RAMP1, RAMP2, RAMP3, RASAL3, RASD1, RASL10B, RBM34, RDH10, REDIC1, RGPD2, RHBDF2, RHOB, RHOC, RHOF, RHOG, RNASE6, RNF187, RNF208, ROM1, ROMO1, RPL13, RPL18A, RPL34, RPL39, RPL8, RPLP1, RPLP2, RPS14, RPS15, RPS21, RPS5, RPS6KA4, RPS9, RRAGA, RTL8C, S100A11, S100A16, S100A6, S100A9, SAC3D1, SALL4, SAMD1, SATL1, SCAND1, SCN4B, SDC4, SDF2L1, SDSL, SELENOM, SELPLG, SEMA6B, SERF2, SERPINA1, SERPINA3, SERPING1, SHANK1, SHISA5, SIGLEC1, SIGLEC14, SIRPB2, SLC12A1, SLC1A5, SLC25A1, SLC25A22, SLC25A32, SLC2A5, SLC31A2, SLC33A2, SLC40A1, SLC5A4, SLC61A1, SLN, SMIM45, SNRPB, SNTA1, SNX12, SOD2, SOX18, SOX3, SPARC, SPATA20, SPI1, SPINT2, SPRY4, SPRYD3, SPTSSB, SSNA1, ST14, ST18, STAB1, STING1, STOM, SUMO4, SUSD3, SYK, SYNGR2, SYNPO, SYT3, TAS2R10, TAS2R46, TBXA2R, TGFB1, TGFBR2, TIFA, TLCD3B, TLR2, TLR8, TMED9, TMEM109, TMEM119, TMEM121, TMEM132A, TMEM132E, TMEM160, TMEM176A, TMEM176B, TMEM229B, TMEM59L, TMIE, TMSB4X, TMUB1, TNFRSF1B, TOMM7, TOR4A, TRADD, TRAPPC1, TRAPPC6A, TREM2, TRH, TRIM47, TSC22D3, TSC22D4, TSEN34, TSPO, TSR3, TST, TTYH3, TUBB2A, TUBB2B, TUSC2, TWF2, UBE2M, UBL5, UCP2, UNC93B1, VAMP2, VAMP5, VAMP8, VAT1, VPS37D, VSIG4, VSIR, WDFY4, XRCC2, ZBTB7B, ZC3H12A, ZDHHC12, ZNF135, ZNF334, ZNF358, ZNF37A, ZNF385A, ZNF579, ZNF580, ZNF66, ZNF703, ZNF782, ZNF837, ZNF865
Column: Supplementary_File_3.xlsx-Table_S2-gene_name

Genes (69): ACP5, AK2, AWAT1, BMP8A, C19orf44, CASS4, COQ10A, DCAF4L1, DDX5, DNMBP, DYNLT2B, ERCC6L, FAM227B, GABARAP, GGA1, HHEX, HMG20B, HNRNPH1, IL33R, IPO9, KANSL1, KLC1, LLPH, LMBR1L, LRCH4, LRR1, LRRC75A, MAP3K12, MARCHF1, MNS1, NBPF26, NOTCH2NLA, NOTCH2NLB, NSUN4, OMA1, PET100, PLCB4, PLK1, POLR2J3, PRH1, PSMC3IP, PTCD1, RABGGTB, RAD18, RFC5, RFESD, RNF168, SCUBE3, SDHAF2, SETD6, SIRT7, SIX5, SLA2, SLC35G6, SPDYE16, ST7L, STEEP1, STH, TAS2R30, TFDP2, TOP3B, TPCN2, TRIM11, VRK3, YJEFN3, ZNF345, ZNF500, ZNF776, ZNHIT6
Column: Supplementary_File_5.xlsx-Table_S5-Genes

Genes (111): ADARB1, ADRA1B, AGAP1, AGBL1, AIF1L, AIFM3, ALPL, ANKRD29, ANKRD31, ANKRD55, ASS1, ATMIN, ATP6V1C1, ATP6V1H, BCAS4, CACNA1G, CCKBR, CDH9, CDS1, CFAP47, CGNL1, CHCHD10, CLDN10, CLSTN3, CNTN6, COL26A1, CORO2B, CYP4F11, CYP4F3, DBI, DGLUCY, DHCR24, DIO2, DOC2B, DPYSL2, DRG2, EFNA3, EFR3B, ENTPD2, EPPK1, EPS8L2, FAM107A, FAM181A, FBXO48, GAMT, GPR156, HECW2, HPRT1, HTR2A, ITFG1, ITM2C, KCNA2, KCNA5, KCNF1, KIAA0319, KIF17, LGI1, MAPRE2, MAPRE3, MCF2, MT-CO1, MT-ND1, MT-ND2, MT1F, MTARC2, MTMR12, MYORG, NDRG4, NGEF, NRSN1, NUDT7, NXPH1, PCDHGC5, PDZD11, PGAP4, PGK1, PKP2, PNPLA3, PNPLA4, PREPL, PYGM, QDPR, QSOX1, RASA3, RASAL2, RASD2, RHOBTB2, RND1, SELENBP1, SGSM1, SH2D5, SIRPA, SLC19A3, SLC25A20, SLC6A11, SNCA, SOHLH1, SUSD4, SYN3, SYT12, SYTL2, TBC1D9, TENM2, THBS2, TMEM268, TMEM63B, TSPYL1, TULP4, TYRO3, UNC13C, ZFR
Column: Supplementary_File_5.xlsx-Table_S6-Genes

Genes (48): ACBD7, AMER2, AMZ1, ANGEL1, ANXA3, ASB3, ASIC1, BTBD17, C14orf180, CASP9, CASS4, CHST15, CSF2RA, CTNND2, DAB2, DBX2, DGCR6, DGKK, DPYSL3, FAM110B, FGD2, GDF10, HEPACAM, IL17D, INSYN2B, IRAG1, KIF19, KLF2, KLHL25, MCF2L2, MVK, NCF1, NDRG2, NET1, OPTC, OTOGL, P2RY13, PCSK4, PSD2, PTPMT1, RND2, TIE1, TMEM236, TMT1A, TNK2, VWA2, ZCCHC24, ZNF467
Column: Supplementary_File_6.xlsx-Table_S9-Genes

Genes (1893): ABCB4, ABCB7, ABCC10, ABHD12, ABHD17B, ABHD18, ACIN1, ACKR1, ACOT8, ACRBP, ACTL6A, ACTN4, ACTR3, ADAM10, ADAM12, ADAM17, ADAMTS13, ADAMTS4, ADAMTS7, ADAR, ADM, ADNP, ADNP2, ADPRM, ADRA1D, ADSL, ADSS2, AEBP2, AFG2A, AFG3L2, AFTPH, AGAP1, AGBL5, AGER, AGPAT4, AIFM1, AIMP1, AJUBA, AK2, AK6, AKAP10, AKAP12, AKAP8, AKAP8L, AKIRIN2, ALAS1, ALDH3A2, ALG9, ALKBH8, ALS2, AMD1, AMMECR1L, ANAPC1, ANAPC4, ANAPC7, ANGPTL4, ANKLE1, ANKLE2, ANKRD11, ANKRD12, ANKRD20A1, ANKS3, ANXA1, ANXA2, AOPEP, AP4B1, APIP, AQR, ARFGAP3, ARFIP1, ARHGAP11A, ARHGAP11B, ARHGAP20, ARHGAP21, ARHGAP35, ARHGEF12, ARHGEF2, ARHGEF25, ARHGEF39, ARIH1, ARL16, ARL2BP, ARL4C, ARL5B, ARL9, ARMC6, ARMC9, ARMCX1, ARMCX5, ARPC2, ARPC5, ARPC5L, ARRDC3, ARVCF, ASAH2, ASAP1, ASAP2, ASB6, ASH1L, ASPM, ASXL1, ATAD2, ATAD3C, ATAD5, ATF3, ATF4, ATG16L1, ATG3, ATP11A, ATP13A3, ATP1B3, ATP23, ATP5PO, ATP6V1C2, ATP7A, ATP8B2, ATRIP, ATXN2, ATXN2L, ATXN7, AUH, AURKA, AURKB, AVIL, B3GALNT2, B4GALT6, BACE2, BACH1, BACH2, BAG2, BAMBI, BAZ1A, BAZ1B, BCAS2, BCAT1, BCAT2, BCKDK, BCL10, BCL2L15, BCL6, BCOR, BEND3, BICD1, BICD2, BIRC5, BLM, BLMH, BLOC1S6, BMERB1, BMP8A, BMS1, BNIP3, BOD1L1, BRCA2, BRD1, BRD9, BRIP1, BRIX1, BRME1, BSCL2, BTBD18, BTBD3, BTG3, BTN2A1, BTN3A3, BUB1, BUB1B, BYSL, C12orf60, C14orf119, C17orf107, C18orf21, C18orf32, C18orf54, C19orf53, C1orf174, C2CD3, C2orf69, C2orf92, C4orf46, C5orf22, C5orf34, C6orf163, C9orf85, CA1, CA14, CACNB3, CALD1, CALU, CAMK2D, CAMSAP1, CAPN10, CAPN5, CAPRIN2, CARD8, CARHSP1, CASP8, CAV1, CBFA2T2, CBFB, CBX2, CC2D1B, CCDC102B, CCDC12, CCDC121, CCDC138, CCDC150, CCDC154, CCDC174, CCDC181, CCDC188, CCDC43, CCDC47, CCDC66, CCDC77, CCDC93, CCHCR1, CCM2, CCN4, CCNA2, CCNB1, CCNB2, CCNJL, CCNYL1, CCT5, CD276, CD2BP2, CD72, CDAN1, CDC20, CDC25C, CDC45, CDC6, CDC7, CDCA2, CDCA4, CDCA5, CDCA8, CDH11, CDH2, CDK1, CDK19, CDK2, CDK4, CDK5RAP2, CDK6, CDKAL1, CDKN2C, CDKN3, CDR2, CDR2L, CEACAM19, CEBPG, CEBPZ, CEBPZOS, CEL, CENPA, CENPC, CENPE, CENPF, CENPH, CENPI, CENPK, CENPN, CENPO, CENPP, CENPU, CEP112, CEP120, CEP152, CEP162, CEP170, CEP192, CEP20, CEP43, CEP55, CEP57, CEP72, CEP76, CERK, CERS2, CETP, CFAP157, CFAP298, CFAP61, CFAP92, CFB, CHAF1A, CHAF1B, CHD1, CHD4, CHD7, CHD8, CHEK1, CHEK2, CHFR, CHIC2, CHKB, CHML, CHPF2, CHRM5, CHSY1, CKAP2L, CKMT2, CKS2, CLCN7, CLEC18B, CLEC2D, CLINT1, CLK2, CLK3, CLN6, CLPP, CLSPN, CMTR1, CNEP1R1, CNIH4, CNOT10, CNR1, CNTD1, CNTNAP3, CNTRL, COA1, COA4, COA6, COG7, COL12A1, COL4A1, COL4A2, COL5A2, COL6A2, COL6A3, COL8A1, COL9A3, COMMD2, COPS2, COQ2, COQ8A, COX11, COX17, CPAP, CPT1C, CRBN, CREB1, CREBZF, CREM, CSNK1G1, CSNK1G2, CSNK1G3, CSTF1, CTHRC1, CTNNA1, CTNNAL1, CTNND1, CTPS1, CTTN, CUL4B, CXCR6, CYP27B1, CYRIB, CYTH2, DAP3, DAPK2, DARS2, DAXX, DCAF1, DCAF10, DCAF13, DCAF16, DCAF4L1, DCAF6, DCBLD2, DCHS1, DCLRE1C, DCP1A, DCP1B, DCTN2, DCUN1D4, DDB2, DDIAS, DDRGK1, DDX1, DDX10, DDX23, DDX27, DDX39B, DDX52, DDX60L, DEK, DENR, DEPDC1, DEPDC1B, DEPDC5, DESI2, DFFB, DGCR8, DGKH, DHRS7B, DHX15, DHX36, DHX38, DHX8, DHX9, DIABLO, DIAPH1, DIAPH3, DIDO1, DIO1, DIP2C, DKC1, DLAT, DLG1, DLGAP5, DLK2, DLL4, DMAP1, DNAAF2, DNAH10, DNAH11, DNAH17, DNAJB1, DNAJB11, DNAJB14, DNAJC1, DNAJC10, DNAJC2, DNAJC21, DNAJC22, DNAJC25, DNAJC27, DNAJC28, DNAJC7, DNASE1L2, DNM1, DNTTIP1, DNTTIP2, DOCK11, DPH3, DPH7, DPM1, DPY30, DPYSL5, DRC4, DSCC1, DTL, DTNBP1, DTYMK, DUSP14, DUSP15, DUSP4, DYNC1LI1, DYNC2I2, DYNLRB1, DYRK1A, DYRK4, E2F2, E2F3, E2F6, E2F7, E2F8, EBAG9, EBNA1BP2, ECD, ECPAS, ECT2, EDEM1, EDF1, EFEMP2, EFNA1, EFNB1, EFNB2, EGLN2, EID1, EID2, EID2B, EID3, EIF2AK3, EIF2AK4, EIF2S2, EIF4ENIF1, EIF5A2, ELAC2, ELMOD2, ELOC, EMC1, EMC3, EMD, EME1, EMG1, EMILIN2, EMP1, EMP3, EN1, ENO3, ENOSF1, ENTPD4, ENY2, EOGT, EPB41L4A, EPC2, EPG5, EPHA1, EPHB2, EPHB3, EPHX4, EPS8, ERBB2, ERBIN, ERCC3, ERCC6L, ERGIC2, ERI1, ERN1, ERVFRD-1, ERVK3-1, ESCO2, ESPL1, ESR2, ESYT1, ETFRF1, EXO1, EXO5, EXOSC2, EXOSC9, EXTL3, EZH2, F2RL2, FAHD2A, FAM111A, FAM111B, FAM177A1, FAM20A, FAM241A, FAM32A, FAM3C, FAM91A1, FANCA, FANCB, FANCC, FANCE, FANCG, FANCI, FARP2, FARS2, FASTKD5, FBF1, FBLN5, FBLN7, FBXL14, FBXL2, FBXL20, FBXO10, FBXO11, FBXO22, FBXO33, FBXO34, FBXO5, FBXW2, FEN1, FERRY3, FHIT, FHOD1, FHOD3, FILIP1L, FIP1L1, FIRRM, FKBP11, FKBP1B, FKBP3, FKBPL, FLNA, FLRT3, FMNL2, FNDC3B, FOXG1, FOXK2, FOXM1, FOXO3B, FREM2, FREY1, FRMD6, FRYL, FSBP, FSTL1, FTSJ1, FUBP1, FXR2, FYTTD1, FZD6, GABPB1, GADD45A, GALNT7, GALNT8, GARS1, GAS1, GAS2, GAS2L3, GBA2, GCFC2, GCNA, GCNT7, GDF7, GFM1, GFOD2, GGA2, GGNBP2, GINS4, GIPR, GJC1, GK3, GLA, GLB1L, GLIPR1, GLRX2, GLS, GLYATL2, GMCL1, GMEB1, GMIP, GMPS, GNE, GNL3, GNL3L, GNPDA2, GNRH1, GNRHR, GOLGA1, GOLGA2, GOLGA4, GOLT1B, GON4L, GPAT4, GPATCH1, GPATCH2, GPN1, GPR137C, GPR156, GPR176, GPX7, GRK5, GRWD1, GSDMB, GSK3A, GSTCD, GTF2H2C, GTF3A, GTF3C2, GTF3C3, GTPBP4, GTSE1, GUCD1, GUF1, GYS1, H1-2, H1-3, H1-5, H2AC11, H2AC12, H2AC14, H2AZ1, H2BC11, H2BC13, H2BC17, H2BC18, H2BC4, H3C11, H3C13, H3C15, H3C2, H3C3, H3C7, HABP4, HACD1, HAGHL, HAP1, HAS2, HAS3, HASPIN, HAT1, HAUS1, HAUS3, HAUS5, HAUS7, HAUS8, HAX1, HBEGF, HDAC2, HDAC7, HDLBP, HECTD1, HECTD4, HELLS, HEMK1, HEXB, HGF, HJURP, HLCS, HMGB2, HMGN2, HMGN3, HMGN4, HMMR, HNRNPA3, HNRNPD, HNRNPLL, HOXC4, HOXD11, HOXD3, HOXD9, HPS3, HPS4, HS6ST1, HSD11B2, HSPA13, HSPA14, HSPA4L, HSPH1, HTT, HYCC1, HYCC2, HYLS1, IARS1, IDH3A, IER3IP1, IER5L, IFNAR2, IFNGR2, IFT122, IFT56, IFT57, IFT80, IFTAP, IGF2BP2, IGF2R, IGFBP2, IGFBP3, IGFBP4, IL12RB2, IL20RB, ILDR2, ILF2, ILF3, IMMT, IMPG1, INCENP, INO80C, INPP4A, INPP5E, INSIG2, INTS8, INTU, INVS, IPO11, IPO8, IPO9, IPPK, IQCK, IQGAP2, IQGAP3, IRAK4, IRGQ, IRX3, ITCH, ITGB1, ITGB1BP1, ITGB3, ITIH4, ITPA, ITPKC, ITPRID2, IWS1, JAG1, JAM3, JOSD1, JPT2, JRKL, KANK2, KANSL3, KBTBD2, KCMF1, KCNV2, KCTD9, KDM2A, KDM6A, KHDC4, KHDRBS3, KIAA0232, KIAA0319L, KIAA0753, KIAA1958, KIAA2012, KIDINS220, KIF11, KIF14, KIF15, KIF22, KIF23, KIF24, KIF2C, KIF4A, KIF5B, KIF9, KIFC1, KIFC3, KIN, KLHDC8A, KLHL13, KLHL15, KLRK1, KMT2C, KMT2D, KNL1, KNOP1, KNSTRN, KNTC1, KPNA2, KRABD1, KREMEN2, LACTB, LAG3, LARP4, LARP4B, LATS2, LCORL, LEMD2, LGALS3BP, LGALS8, LHFPL5, LIG3, LIMD2, LIN37, LIN54, LIPT1, LMAN1, LMBR1L, LMNA, LMNB1, LMNB2, LMO7, LOX, LPCAT3, LPGAT1, LRP12, LRP6, LRPAP1, LRR1, LRRC14, LRRC57, LRRC66, LRRC71, LRRC75A, LRRC8D, LSG1, LSM14A, LSM14B, LSM3, LSM5, LSMEM2, LTB4R, LTBP4, LTN1, LYAR, LYPLA1, LYRM4, LYST, LZTS2, M6PR, MAD2L1, MAF1, MAFG, MAGOH, MALSU1, MAN1C1, MANF, MAP2K5, MAP3K1, MAP3K12, MAP3K2, MAP3K20, MAP3K3, MAP3K4, MAP6, MAPDA, MAPK14, MAPK8IP3, MARS1, MAST2, MASTL, MBD1, MBD4, MBNL1, MBTPS1, MCAM, MCM10, MCM3, MCM8, MCUB, MDN1, ME2, MED21, MED24, MED26, MED31, MED8, MEIOC, MELK, MEMO1, METRNL, METTL21A, METTL22, METTL4, MEX3A, MEX3D, MFSD2B, MGA, MGAT4B, MGME1, MIA3, MICALL1, MICB, MIER3, MIMS1, MIMS2, MINAR1, MITD1, MKI67, MLLT10, MLXIP, MMP19, MMS22L, MND1, MNMIP1, MON2, MORC3, MORF4L2, MOSPD2, MRPL13, MRPL21, MRPL32, MRPL34, MRPL40, MRPL47, MRPL57, MRPS11, MRPS15, MRPS18A, MRPS5, MRTO4, MSANTD3, MSH5, MSTO1, MTBP, MTCL1, MTDH, MTERF3, MTFMT, MTHFD1L, MTMR11, MTMR2, MTMR4, MTNAP1, MTRF1, MUS81, MXRA5, MXRA7, MYBL1, MYBL2, MYC, MYO19, MYO5B, MYO9B, MYSM1, N4BP2, NAA15, NAA25, NAGLU, NANP, NAPA, NARF, NBAS, NBPF1, NBPF11, NBPF20, NBPF9, NCAPD2, NCAPG, NCAPG2, NCAPH, NCBP3, NCK2, NCOR1, NDC80, NDE1, NDEL1, NDUFAF5, NECAB3, NEDD1, NEDD4, NEIL3, NEK2, NEK4, NEK6, NEMP1, NETO1, NETO2, NEUROD1, NEXN, NFATC1, NFKB2, NGFR, NHLH1, NIPBL, NKIRAS1, NME6, NMT1, NOA1, NOB1, NOL10, NOL4, NOL4L, NOL8, NOP14, NOP56, NOP58, NPAT, NPLOC4, NPR3, NR2C2, NR2C2AP, NRAS, NRBF2, NRBP1, NRIP1, NSD2, NSFL1C, NSMCE2, NSMCE4A, NSUN3, NT5C, NUDCD1, NUDT1, NUDT4, NUDT4B, NUF2, NUP54, NUP85, NUP93, NUTM2F, NVL, OCIAD1, ODC1, ODF2L, OGFR, OGN, OGT, ONECUT2, OPRD1, OR2H2, OR4K2, ORC1, ORC4, ORC6, ORMDL1, ORMDL2, OS9, OSTM1, OTUD6B, OXNAD1, P2RY11, P3H1, P3H4, PABIR2, PACRGL, PAK1IP1, PANK2, PARD6B, PARP1, PARP14, PARP2, PASK, PATL1, PAXBP1, PBK, PBRM1, PCDHB3, PCDHB4, PCGF3, PCNA, PCNT, PCSK7, PDCD10, PDCD5, PDCD7, PDE10A, PDE11A, PDE12, PDHB, PDIA3, PDIA5, PDIA6, PDS5A, PDSS2, PDXDC1, PEX1, PFAS, PFDN2, PGBD2, PHF12, PHF20, PHIP, PHRF1, PHTF2, PI4K2B, PIAS2, PIF1, PIGBOS1, PIGN, PIGQ, PIGT, PIK3C3, PINLYP, PIP5KL1, PITRM1, PJA1, PKD1L1, PKD2, PKD2L2, PKDREJ, PKN3, PLCD4, PLCE1, PLCG1, PLEKHA8, PLEKHG4, PLEKHM1, PLET1, PLK1, PLK4, PLOD2, PLXNA2, PLXNA3, PMEPA1, PMM2, PMPCA, PNKP, PNN, POC1A, POC5, POGK, POGZ, POLD1, POLE, POLG, POLI, POLN, POLQ, POLR1B, POLR1C, POLR2B, POLR2H, POLR2I, POLR3C, POP1, POPDC1, POU4F1, PPAT, PPIB, PPIL4, PPP1R2, PPP2R2D, PPP2R3A, PPP2R5D, PPP4R2, PPRC1, PRDM15, PRDM6, PRDX4, PRICKLE1, PRIM2, PRIMA1, PRKAR2A, PRKD2, PRKDC, PRMT1, PRMT2, PRORP, PROX1, PRPF39, PRPSAP1, PRR11, PRR14L, PRRC2C, PRSS27, PSMA4, PSMB2, PSMD1, PSMD3, PSMD6, PSMD7, PSMD8, PSMG1, PSMG4, PTAR1, PTBP2, PTBP3, PTDSS1, PTGER4, PTGES2, PTGR3, PTMA, PTPDC1, PTPN1, PTPN12, PTPN13, PTS, PTTG1, PUS7, PVR, QRICH1, QRICH2, QTRT2, RAB11FIP3, RAB12, RAB22A, RAB28, RAB3GAP2, RAB40A, RAB7B, RABEP1, RABEP2, RABL2A, RACGAP1, RAD18, RAD21, RAD23B, RAD51, RAD51AP1, RAD54B, RAD54L, RAD54L2, RALGAPA2, RALGAPB, RALY, RAMACL, RANBP2, RANBP9, RAP1B, RAPH1, RARS1, RASA2, RBBP8, RBL1, RBM12B, RBM15, RBM34, RBM43, RBM6, RECQL, RELCH, REV1, REXO2, REXO4, RFC1, RFC3, RFFL, RFTN1, RFWD3, RFX3, RFX5, RGPD3, RGPD5, RGPD6, RGPD8, RHOBTB1, RHOT1, RHPN2, RIF1, RIOK3, RIPOR1, RIPOR3, RMDN1, RMI2, RMND1, RNF10, RNF113B, RNF138, RNF145, RNF24, RNF34, RNF7, RNF8, RNFT1, RNMT, RNPS1, ROCK2, RPAP3, RPL36A, RPL9, RPS6KC1, RPTOR, RRM2, RRP1, RRP1B, RRP36, RSPH4A, RSPH9, RSRC1, RTCA, RTEL1, RTF1, RTKN2, RTN4IP1, RUMY2, RUNX1, RUVBL2, RXFP4, RYK, S100A13, SACM1L, SAMD9, SANBR, SAP30, SARS1, SASS6, SBNO1, SBNO2, SCAF11, SCAF4, SCARF2, SCFD2, SCGB2B2, SCMH1, SCO1, SDHA, SEC22C, SEC23A, SEC24D, SECISBP2, SECISBP2L, SEH1L, SELENOF, SEM1, SEMA4C, SENP1, SENP5, SEPSECS, SEPTIN10, SEPTIN5, SEPTIN7, SEPTIN9, SERINC2, SERPINB8, SERPINH1, SETBP1, SETD2, SETD6, SETMAR, SFI1, SFMBT1, SFXN3, SGCA, SGCB, SGMS2, SGO2, SH2B3, SHARPIN, SHC4, SHCBP1, SHMT1, SHQ1, SIAH2, SIGLEC15, SIN3A, SIPA1L2, SIPA1L3, SKA1, SKA3, SLAIN2, SLBP, SLC12A2, SLC16A4, SLC20A1, SLC22A23, SLC24A1, SLC25A13, SLC25A15, SLC25A19, SLC25A32, SLC26A11, SLC30A7, SLC30A9, SLC35A2, SLC35A3, SLC35B1, SLC35D2, SLC39A5, SLC43A1, SLC51A, SLC5A3, SLC5A6, SLC67A2, SLC7A6, SLFNL1, SLMAP, SMARCAD1, SMARCAL1, SMARCB1, SMC1A, SMC2, SMC4, SMC5, SMCHD1, SMG1, SMG5, SMG6, SMG7, SMIM10L1, SMIM11, SMIM12, SMIM19, SMN2, SMS, SMU1, SMURF1, SNAP47, SNF8, SNRK, SNRNP200, SNRNP27, SNRNP48, SNRPB, SNRPB2, SNRPD2, SNTB2, SNX30, SNX4, SNX6, SON, SOWAHC, SOX5, SP4, SPAG5, SPAST, SPATA1, SPATA12, SPATA17, SPATA21, SPATA2L, SPATS2L, SPC24, SPECC1L, SPG21, SPG7, SPINDOC, SPMIP6, SPOCD1, SPRED1, SPSB4, SRF, SRP19, SRPK1, SS18, SS18L1, SS18L2, SSB, SSUH2, SSX2IP, ST3GAL1, STARD9, STAT1, STAT3, STAT4, STC1, STIL, STK16, STK24, STK3, STK35, STK39, STK4, STMN1, STRADA, STRN4, STX18, STX19, STX2, STX6, STX8, SULT1A3, SUPT6H, SUSD1, SUV39H2, SVIP, SWI5, SYAP1, SYDE1, TACC3, TAF12, TAF1B, TAF2, TAF4B, TAF9, TANC1, TANC2, TAP1, TAS2R19, TASOR, TASP1, TBC1D14, TBC1D16, TBC1D19, TBC1D22A, TBC1D31, TBC1D8, TBCA, TBCB, TBK1, TBX19, TCAF2, TCEANC, TCF20, TCF4, TCFL5, TCIM, TEDC2, TENT4A, TENT5A, TFB2M, TFCP2, TFIP11, TFRC, TGFB1I1, TGIF1, TGS1, THADA, THAP7, THBS1, THBS4, THOC7, THUMPD1, THUMPD3, TIAM1, TIAM2, TICRR, TIGAR, TIGD4, TIMELESS, TIMM17A, TIMM21, TIMM22, TLK1, TLK2, TLL2, TM4SF1, TM6SF2, TMED3, TMED5, TMEM106C, TMEM11, TMEM131L, TMEM181, TMEM182, TMEM184C, TMEM191C, TMEM223, TMEM237, TMEM269, TMEM43, TMEM44, TMEM67, TMF1, TMPO, TMPRSS11A, TMPRSS11D, TMPRSS11F, TMX3, TNFAIP1, TNFAIP3, TNFRSF12A, TNPO1, TNRC6A, TOGARAM1, TOMM34, TOP2A, TOP3A, TOP6BL, TOPBP1, TOPORS, TP53I3, TP53TG5, TPGS2, TPM3, TPM4, TPST1, TPX2, TRAF2, TRAF5, TRAIP, TRAPPC10, TRAPPC2B, TRAPPC2L, TRAPPC8, TRDMT1, TRH, TRIAP1, TRIB2, TRIM59, TRIM74, TRIP10, TRIP12, TRMT11, TRMT6, TRNT1, TROAP, TRPA1, TRPM7, TRRAP, TSFM, TSTD2, TTC39A, TTF2, TTK, TTL, TTLL7, TUBA3D, TUBA8, TUBB3, TUBB6, TUBD1, TUBGCP4, TUFT1, TULP3, TUSC3, TUT4, TXLNB, TXNDC5, TXNL4A, TYMS, TYW1B, TYW2, U2AF1, UAP1, UBA2, UBAP1L, UBASH3B, UBE2C, UBE2D3, UBE2Q2, UBE2S, UBE2T, UBE4B, UBN1, UBP1, UBQLN1, UBR1, UBR5, UBXN2A, UBXN8, UGDH, UGGT1, UHRF2, ULK4, UPP1, UPRT, UQCC3, UQCRQ, URB1, URB2, URI1, USH2A, USP1, USP15, USP24, USP31, USP36, USP38, USP39, UTP18, UTP20, UXS1, VAPB, VCF1, VCL, VCPKMT, VIM, VLDLR, VMP1, VPS16, VPS28, VPS35, VPS45, VPS4B, VPS53, VPS54, VRK1, WAC, WARS1, WASHC5, WDCP, WDHD1, WDR1, WDR3, WDR44, WDR5, WDR62, WDR7, WDR76, WDSUB1, WEE1, WHAMM, WHRN, WNK4, WNT4, WRNIP1, WTIP, WWP1, XKR5, XPO6, XRCC1, XRCC6, XRN2, YARS1, YBX1, YBX3, YEATS2, YME1L1, YPEL1, YTHDF1, YTHDF2, ZBED4, ZBTB11, ZBTB21, ZBTB42, ZBTB43, ZBTB49, ZC3H10, ZC3HAV1L, ZC3HC1, ZCCHC14, ZDHHC3, ZDHHC8, ZFAND2B, ZFAND6, ZFP1, ZFP82, ZFPL1, ZIK1, ZMYM5, ZMYND19, ZNF100, ZNF112, ZNF121, ZNF132, ZNF133, ZNF135, ZNF136, ZNF14, ZNF142, ZNF154, ZNF17, ZNF184, ZNF200, ZNF221, ZNF224, ZNF230, ZNF235, ZNF24, ZNF251, ZNF254, ZNF256, ZNF257, ZNF274, ZNF28, ZNF283, ZNF30, ZNF304, ZNF311, ZNF318, ZNF329, ZNF331, ZNF337, ZNF345, ZNF347, ZNF35, ZNF350, ZNF367, ZNF382, ZNF407, ZNF41, ZNF410, ZNF417, ZNF419, ZNF426, ZNF43, ZNF430, ZNF431, ZNF432, ZNF433, ZNF44, ZNF443, ZNF445, ZNF446, ZNF45, ZNF451, ZNF460, ZNF468, ZNF473, ZNF492, ZNF506, ZNF519, ZNF527, ZNF528, ZNF529, ZNF530, ZNF544, ZNF547, ZNF548, ZNF549, ZNF550, ZNF551, ZNF563, ZNF567, ZNF570, ZNF571, ZNF576, ZNF577, ZNF581, ZNF582, ZNF585A, ZNF586, ZNF595, ZNF597, ZNF606, ZNF610, ZNF611, ZNF620, ZNF623, ZNF625, ZNF627, ZNF649, ZNF654, ZNF662, ZNF665, ZNF667, ZNF671, ZNF677, ZNF69, ZNF691, ZNF692, ZNF7, ZNF70, ZNF701, ZNF71, ZNF718, ZNF721, ZNF726, ZNF730, ZNF736, ZNF749, ZNF75A, ZNF75D, ZNF765, ZNF77, ZNF771, ZNF773, ZNF776, ZNF778, ZNF780B, ZNF79, ZNF790, ZNF791, ZNF792, ZNF8, ZNF808, ZNF81, ZNF813, ZNF814, ZNF816, ZNF836, ZNF845, ZNF880, ZNF91, ZNRF1, ZRANB3, ZSCAN18, ZSCAN21, ZSCAN22, ZSCAN31, ZSCAN32, ZSCAN9, ZW10, ZWILCH, ZYX
Column: Supplementary_File_6.xlsx-Table_S10-Genes

Paper: PMC11407350
